Paper: PMC10961446
Source: Rummagene, which extracts columns of genes from supplementary tables. Genes are given as human symbols even where the study used another organism, and not in the table's order.

Column: Table_3.docx-0-Target
Genes (7): CD274 ENO2 ERBB2 GATA3 KRT7 NCAM1 SDC1
